Paper: PMC11282817
Source: Rummagene, which extracts columns of genes from supplementary tables. Genes are given as human symbols even where the study used another organism, and not in the table's order.

Column: 12935_2024_3457_MOESM1_ESM.docx-1-Gene_name
Genes (25): ABL1, APOC3, BRCA1, BUB1B, CCNA2, CDK1, CEBPA, CEBPB, DBN1, FEN1, FOXM1, HSF1, LMNB1, MXD1, NBN, PDGFB, PLAU, PML, RAD51, RELA, SHC1, SOD2, TFAP2A, TOP2A, YWHAZ

Column: 12935_2024_3457_MOESM1_ESM.docx-2-Node2
Genes (17): BRCA1, BUB1B, CCNA2, CDK1, CEBPA, FEN1, FOXM1, LMNB1, NBN, PDGFB, PML, RAD51, RELA, SHC1, TFAP2A, TOP2A, YWHAZ

Column: 12935_2024_3457_MOESM1_ESM.docx-2-Node1_1
Genes (14): CCNA2, CDK1, CEBPA, CEBPB, FEN1, FOXM1, HSF1, LMNB1, NBN, PDGFB, PML, RAD51, RELA, SHC1

Column: 12935_2024_3457_MOESM1_ESM.docx-2-Node2_1
Genes (14): CDK1, CEBPB, FEN1, FOXM1, HSF1, LMNB1, NBN, PML, RAD51, RELA, SHC1, SOD2, TOP2A, YWHAZ
